Paper: PMC7498809
Source: Rummagene, which extracts columns of genes from supplementary tables. Genes are given as human symbols even where the study used another organism, and not in the table's order.

Column: 978-3-642-24710-1_Chapter_19.nxml--Betroffenes_Enzymsystem
Caption: Die Ernährung, genetische Polymorphismen (◘ Tab. **19.5**)CYP1A2CYP2A6CYP2B6CYP2C8CYP2C9CYXP2C19CYP2D6CYP2E1CYP3A4CYP3A7NAT2TPMTUDPGTHarnstoffzyklusMitochondriale β-Oxidation
Genes (11): CYP1A2 CYP2A6 CYP2B6 CYP2C8 CYP2C9 CYP2D6 CYP2E1 CYP3A4 CYP3A7 NAT2 TPMT
